Paper: PMC5334568
Gene lists read by software from the paper's tables and supplementary files (Rummagene). Names were converted to human gene symbols, whatever the organism studied; row order is not kept.

Column: ACEL-16-244.nxml--Protein_name
Caption: molecular functions using the Panther classification system (www.pantherdb.org). As illustrated in Fig. 2A–C, 46.7%, **3**  Summary of disulfide‐forming proteins and peptides common to human, mouse, and in vitro oxidationKRT6AISIGGGSC77AISGGYGSRLLEGEEC474RBFSP1–SPTAN1AKR1B1LIM2UCHL1TPI1KRT1MSGEC497APNVSVSVSTSHTTISGGGSRMFAP2ACTG1/ACTBLC217YVALDFEQEMATAASSSSLEKRAC1LGSNACTBL2PKMNTGIIC123TIGPASRAGKPVIC400ATQMLESMIKPPIAFBN1ALDH1A1LYSNAYLNDLAGC126IKENO1TGAPC306RKRT5TKTIPO5FABP5GAPDHPARK7DVVIC53PDASLEDAKKCOL4A1GSSALBRPC511FSALEVDETYVPKMIFALDOAALANSLAC339QGKYASIC178QQNGIVPIVEPEILPDGDHDLK
Genes (48): ACTB, CCT4, HSPG2, ENO3, MIF, FABP5, BFSP1, ACTBL2, LGSN, VIM, PHGDH, CTSB, PKM, PFN1, HTRA1, FBLN1, KRT14, COL4A2, NID1, TUBA1A, MFAP2, ALB, COL4A4, LTBP2, PARK7, CLU, VTN, SPTAN1, FBN1, UCHL1, TKT, IDH1, EEF2, HSP90AB1, TPI1, EIF4A1, GSS, GAPDH, RAC1, PAICS, ASS1, ALDH1A1, MLXIP, ATP1B3, IPO5, HACE1, LIM2, NDUFA11

Column: ACEL-16-244.nxml--Protein_Name
Genes (28): PPIA, KRT1, PKM, LIM2, MFAP2, TPI1, IPO5, RAC1, ALDH1A1, UCHL1, MIF, AKR1B1, ALB, FBN1, PARK7, GSS, ACTBL2, ALDOA, ENO1, TKT, BFSP1, COL4A1, LGSN, FABP5, KRT5, GAPDH, SPTAN1, KRT6A
